Source: Rummagene, which extracts columns of genes from supplementary tables. Genes are given as human symbols even where the study used another organism, and not in the table's order.

Genes (7): RPS15 RPS17 RPS16 RPS20 RPS18 RPS19 RPS13
Column: DataSheet1.DOCX-0-NO_1; DataSheet1.DOCX-3-Sample_number_1; DataSheet1.DOCX-4-Sample_number_1
Caption: Click here for additional data file

Paper: PMC8959880
